Paper: PMC10028052
Source: Rummagene, which extracts columns of genes from supplementary tables. Genes are given as human symbols even where the study used another organism, and not in the table's order.

Column: CAM4-12-5603-s007.docx-1-Driver_mutations
Caption: Pleura metastasis were the most frequent metastatic sites (based on the data in Table **S1**)  Table S1 Table S2  Click here for additional data file
Genes (6): BRAF EGFR ERBB2 MET RET ROS1
